Paper: PMC6026173
Source: Rummagene, which extracts columns of genes from supplementary tables. Genes are given as human symbols even where the study used another organism, and not in the table's order.

Column: 41467_2018_4647_MOESM12_ESM.xlsx-Sheet1-Supplementary_Data_9_The_drug-cSL_interactions_between_the_genes_involved_in_key_pathways_in_melanoma
Caption: ISLE-predicted cSLi between them—AKT1 and PIK3CA, and BCL2L1 and IGF1R (Table 1, Supplementary Data **9**)  Supplementary Data 9
Genes (12): MAPK1, PIK3CA, BRAF, CDK6, MTOR, EZH2, AKT1, IDH1, CDK4, IGF1R, BCL2L1, AKT3

Column: 41467_2018_4647_MOESM12_ESM.xlsx-Sheet1-Unnamed_1
Caption: ISLE-predicted cSLi between them—AKT1 and PIK3CA, and BCL2L1 and IGF1R (Table 1, Supplementary Data **9**)  Supplementary Data 9
Genes (12): IGF1R, MTOR, BRAF, IDH1, MAPK1, BCL2L1, AKT3, RAF1, CDK6, PIK3CA, EZH2, CDK4
